Gene lists read by software from the paper's tables and supplementary files (Rummagene). Names were converted to human gene symbols, whatever the organism studied; row order is not kept.

Genes (10): CCR2, CD2, CX3CR1, IFI16, IRF2, SAMD9L, SELL, STAT1, TNFSF10, XAF1
Column: v1.xml-Table_2-Gene

Paper: PMC13641212
